Paper: PMC13601114
Source: Rummagene, which extracts columns of genes from supplementary tables. Genes are given as human symbols even where the study used another organism, and not in the table's order.

Column: v1.xml-Table_2-Immune_cells
Genes (43): CTLA4 LAG3 TGFB1 CD86 NCAM1 HAVCR2 IL6 IFNG IL10 PTPRC CD80 ITGAM IL2RA GZMB CD14 CD68 VSIG4 PTGS2 MS4A4A CCR8 CSF1R ITGAX IL3RA STAT5B STAT4 CD3E STAT1 IRF5 THBD FCGR1A NCR1 CD27 KRT20 IL17A STIM1 CCR7 STAT6 NRP1 CD2 FUT4 CD8B MRC1 CD79A
